Paper: PMC12864754
Source: Rummagene, which extracts columns of genes from supplementary tables. Genes are given as human symbols even where the study used another organism, and not in the table's order.

Column: 41698_2025_1254_MOESM2_ESM.xlsx-Table_S4-Table_S4_Hub_genes_in_module_blue_highly_relevant_to_ICC_High_phenotype
Genes (632): TRIO, ARHGAP21, NUP205, ZNF710, CKAP5, SUCLA2, GNAQ, TNFAIP2, PCMTD2, SETD2, YWHAQ, GLTPD2, SIK2, CCDC68, TMEM38B, CIPC, PTPRG, MYO18A, AHR, DGCR6L, ZNF761, SLC7A5, ATOSA, LPIN3, PARP4, ARID1A, TOB2, SLC11A2, CHURC1, OGDH, EHF, SULT1A1, M6PR, TOM1L1, BOD1L1, BLTP1, RIGI, ETFB, SLAIN2, TUSC1, BIRC6, PPP1R26, COPB1, CLIC4, GARRE1, MTPN, PHF2, LTN1, DENND1C, PDGFC, WNK1, MAN2B2, NR2F1, SIN3A, ATP13A3, CLMN, CRIM1, USP1, NUP160, PARP6, LRIF1, ZBED6, GOLGB1, DLG5, IFIH1, JMY, SKAP2, QNG1, SVIL, RIPK4, CYP3A5, IPO7, RAPGEF2, AFDN, WNT11, RBL2, TEF, TASOR2, RNF40, VAMP1, MSANTD4, SMC3, LRRC58, NUP153, TBC1D2B, DOCK1, ASH1L, TBC1D14, GNAI1, BCOR, HIPK3, SMARCAD1, PDE4DIP, NRAS, OPN3, UBL3, SEMA4B, ATP2B4, MAST3, DOCK4, FAT1, ABHD14B, USP34, TAF1, SEC14L4, LAMA5, USO1, MED12, RABGAP1, UBQLN1, RP2, PER3, KIDINS220, PHF3, PRRG4, CNNM3, ANO6, FABP1, DENND4C, TTC7A, LTBP1, WASL, PNISR, RTN4, SH2D4A, C8G, SMC2, GOLGA7, SUGP2, ZKSCAN1, CREB3L2, HS6ST1, TMEM92, OSBPL11, NCOR1, DDX21, CPEB4, ITGB1, LGR4, TNS3, SULT1A2, RUSF1, SSTR1, TSTD2, TMEM181, CYP4X1, NCOA1, ZNF281, HP1BP3, GUCD1, HIVEP1, TXNDC5, TEX2, ARID4A, QSOX2, PTPRF, FBXL5, KLHL20, EIF4A2, SEPTIN10, PM20D2, CPT1A, IQCB1, ADD3, PPIL4, SMAD1, SMAD5, PRRC2C, TAF9B, APOA4, COPA, SPTLC1, TGFBI, ENPP4, WWC1, HLTF, STX17, SHBG, KMT2E, HGSNAT, MEX3D, RASD1, TOPORS, TLN1, KDM6B, BRD3, TRIM4, PTAR1, KCTD3, MGAT2, HSPA13, FAN1, HIPK1, NRP1, VEGFA, MYOM1, ZNFX1, CFAP97, EVL, MAT2A, THOC2, SMARCA2, DST, LRG1, LPCAT3, SHANK2, CBLL1, TMEM47, FLNB, GOLGA4, KMT2C, CLDN12, PLS1, ATP8B1, ZMYM3, RASEF, ARHGAP29, TDRP, KANK2, MARVELD2, ANKRD17, HPRT1, RALGAPA2, IL6ST, CARM1, PLEKHA7, RAMP1, PUM2, CDK6, TGS1, NOTCH2, DICER1, FOSL2, AJUBA, SAT2, CKAP2, NET1, HNF1A, NOL6, ACVR1, GIGYF1, HIF1A, HERC1, FZD5, CD164, SNRK, UBE2H, XPC, DHFR, SMC4, DENND11, NAV2, TEAD1, C1orf122, TRAM2, RAPGEF1, LRP6, STK26, TRRAP, CRY2, FOXA1, TMED5, PLAAT3, UTRN, SYNE2, RMI1, FUT6, H2BC12, MCFD2, ABLIM1, EIF4G3, NRIP1, TCF20, SON, KLHL5, CERS2, KDM5C, UBQLN2, TRPM7, TMEM245, PLCG1, SMARCC2, BRD10, HECTD1, PANK3, ATP2A2, PALM3, DCK, SEC23B, GPAT4, CREBZF, AGPAT5, BHLHA15, HMG20A, NR0B2, OGT, ABCA1, RREB1, GLOD4, BTBD16, WWC2, MAFK, SPTBN1, SETD5, IL1R1, TJP1, OAS3, MKLN1, STAG2, PSMD5, MAN2A2, UTP14C, CREBBP, MET, CCNL2, ZBTB38, TCERG1, MIB1, LAMB3, SELENON, VAMP7, NACC2, FERMT2, PRP4K, PRPS2, IFRD1, ARNT, KMT2D, INCENP, MEF2A, CAPRIN1, LAMB2, HMGN4, SLC35B4, COBL, LMTK2, SEC24C, VKORC1, C1orf226, NCOA2, MORC3, MYO5B, SEC63, CDS2, GLUD2, CD46, LRCH1, PGM2, XRN2, COL27A1, SEPTIN6, LENG8, GOLGA2, CADPS2, DNAJC14, ALCAM, RCBTB1, SEC23A, CTNNAL1, SEC24A, ABCA2, TFDP1, KLF11, FHIP1B, TMX4, DIP2C, RNF38, IRF2, DOP1B, UNC13B, DDX3X, SMC1A, SP3, CHD6, OSBPL9, ZYG11B, MANEA, PIGN, RPS6KA3, RBMS1, FKBP5, LIMS1, GTF2I, TCF12, BTAF1, EIF3A, TNRC6A, ARFGEF2, PIK3C2A, ADAM17, SCML1, ZNF302, ACTN1, ARHGAP5, OCLN, MFAP3, SERINC5, RALBP1, DYNC1LI2, UFL1, MAT2B, UGCG, NR3C1, VPS36, B3GNT2, OTUD4, PTPRK, DDI2, YES1, RMND5A, CLCN3, TUG1, RHOBTB3, SPATA13, JMJD1C, LPP, TEKTIP1, TNKS2, SUN1, RECQL, CDC50B, SAMD5, MAP2K6, PARD3B, CXADR, RGS16, SH2B3, KDM6A, TGFBR2, FOXN3, DARS2, CPD, FUOM, CDK14, IGF2R, POM121, SYNJ2, DLAT, PNPLA8, USP12, NCOA3, PRKAR1A, SLC35E2B, TWSG1, UBE4A, CYREN, SORBS1, NOLC1, APOE, CASP2, EDC4, NFKBIZ, BBS10, SLC4A2, GATAD1, GPR153, RFFL, AMOTL2, IPO5, ZC3H7B, ZDHHC20, PBX3, GOLGA5, U2SURP, TAB2, ZNF468, FKBP9, MAP7, BRPF3, POGZ, WEE1, ATP11B, HACD2, ZMAT1, AP1AR, NID1, BCL9L, ZNF189, NT5C2, IREB2, GALM, CISH, BAZ1B, MGMT, CALU, RNF19A, TGFBR1, KCNK5, KCNK1, C2, DMTF1, YAP1, FUBP1, VAMP5, ESM1, CEP170B, SEC16A, METAP1, TGOLN2, C6orf62, TBC1D4, NHSL1, SAMD4A, ZNF770, PTPRM, FNBP1L, GALNT1, SIPA1L3, SF3B1, HEATR5B, RHOU, HIPK2, LMO7, SPEN, TNRC18, ANKEF1, DTNA, KRIT1, ARRDC3, PATL1, MPP1, FOXO3, TMEM184C, NR1D2, GOLGA1, CCDC85C, LRIG3, ELF1, CNOT1, CASK, ZFR, EIF3L, AKAP13, ELOVL2, INTS3, ZMIZ1, MED14, EEIG1, GALC, CEP70, NUAK1, AKAP9, TOPBP1, GPATCH8, INPPL1, CYP51A1, EP300, SMAD3, BPNT2, KLHDC10, DEPTOR, PITPNA, GSAP, KDM2A, ARHGEF40, ARHGEF12, ASL, ZC3H11A, SLC66A2, NR2C2, CPEB2, RDX, SEC24B, SBF1, KHSRP, HSPG2, AFF1, GPCPD1, ZBTB1, GCHFR, TMOD3, LPIN2, DAPK1, USP9X, POGLUT3, DDX39B, SPIN1, ZKSCAN8, PITPNM1, RB1, UHMK1, ARL5B, TACC1, SCCPDH, NEDD4, CEMIP2, NTN4, SRSF11, ERMP1, LRRC40, WSB1, SDAD1, KLF13, SH3RF2, RNF31, ZBTB33, DIPK2A, CSDE1, PABIR2, RSRP1, NFE2L1, FGD4, OCRL, RIC1, COPZ2, TLE1, ZBED3, MAPK1, GNA13, MYH10, TM4SF5, PNN, ASH2L, MFN2, TMEM170B, SGCE, PIEZO2, SRRM2, GOLM2, CCNC, MBOAT1, SECISBP2L, ERN1, PNPLA3, UBE3C, AHNAK, DSP, ZNF395, PRRC2B, NCBP1, NDST1, ONECUT1
